Gene lists read by software from the paper's tables and supplementary files (Rummagene). Names were converted to human gene symbols, whatever the organism studied; row order is not kept.

Genes (7): MAP2, MAP4, APOE, SNCA, MAP1B, MAP1A, MAP6
Column: ahc-057-119.nxml-Table_2-Unnamed_0

Paper: PMC11231568
